Paper: PMC7239475
Gene lists read by software from the paper's tables and supplementary files (Rummagene). Names were converted to human gene symbols, whatever the organism studied; row order is not kept.

Column: pone.0233066.s003.docx-0-Gene
Caption: (13.69%), MSH6 (13.69%), KRAS (12.50%), MLH1 (9.52%), ATR (9.52%), and APC (8.33%) (Fig 2A) (**S1 Table**)  Gene mutation profiles in non-small cell lung cancer in the KUMC cohort.(DOCX)  Click here for additional data file
Genes (68): STK11, PTEN, ETV6, MPL, CREBBP, TSC2, CDH1, EGFR, CDKN2A, XPO1, ATM, NF1, MLH1, FBXW7, NOTCH4, ALK, POLE, DNMT3A, PIK3R1, GNAS, JAK3, RB1, MAP2K2, BRCA1, JAK2, TP53, FGFR3, PIK3R2, RET, PDGFRA, MAP2K1, PIK3CA, ERCC2, RAF1, RAD50, WT1, AKT1, CTNNB1, FGFR2, PTCH1, ERBB3, MSH6, SMAD4, ATR, IDH2, APC, PDGFRB, RUNX1, MET, SMARCA4, MED12, BRCA2, NOTCH3, KDR, MYC, TSC1, KIT, CHEK2, FLCN, BRAF, MSH2, NOTCH1, ERBB2, FGFR1, ASXL1, VHL, DDR2, CDK4
